Paper: PMC13217721
Gene lists read by software from the paper's tables and supplementary files (Rummagene). Names were converted to human gene symbols, whatever the organism studied; row order is not kept.

Column: v1.xml-Table_1-Name
Genes (6): GDF15 SPARC CCL2 FGF21 CCN2 FSTL1
